Paper: PMC9140730
Source: Rummagene, which extracts columns of genes from supplementary tables. Genes are given as human symbols even where the study used another organism, and not in the table's order.

Column: genes-13-00781.nxml--Protein
Caption: IGF2BP3, METTL3, YTHDC1, YTHDC2, and YTHDF2. The results are shown in Figure 9 and **Table 3**  Molecular interactions between humantenine and differently expressed regulators of m6A modificationALKBH5HNRNPA2B1IGF2BP3METTL3YTHDC1YTHDC2YTHDF2
Genes (7): IGF2BP3 YTHDC1 YTHDC2 HNRNPA2B1 ALKBH5 METTL3 YTHDF2
